Paper: PMC9857386
Gene lists read by software from the paper's tables and supplementary files (Rummagene). Names were converted to human gene symbols, whatever the organism studied; row order is not kept.

Column: DataSheet1.CSV--gene
Caption: Click here for additional data file
Genes (1139): TNFSF10 CFAP144 CFAP263 DIPK1A WDR38 ADGRB2 ZFP36 SLC2A4 CA4 PF4 DRC7 ATF3 GPRIN2 OSR2 CDT1 PLEKHA4 PRKCZ NKG7 CR2 RNF144B PDE7B DNAH9 KLF4 RAB26 KCNN4 S1PR5 SPTBN1 CYP4B1 TRPC3 LTBP1 FAP RSPH14 SEMA3B FCRLA PIM2 FABP6 OTULINL TYMS KCNK3 GGT5 ZNF469 LAMA3 CHP2 SCG5 RAB36 FAM43B PLA2G4F SCGB3A1 KRT80 ARHGAP6 KRT14 SLC6A4 TNNI2 CHRM1 VWCE RHBDL2 SPATA17 CENPF PDZD2 SULT2B1 LIMCH1 NXF3 VEGFA GPA33 FAM167A NYX TNFRSF17 KRT5 PYCR1 TF STRA6 FBXO16 PDGFB AFF3 GIMAP8 CD27 CLIC5 ZBTB16 ACTA2 GZMH B3GALNT1 SLC10A4 SMAD6 PGM2L1 NELL2 NPR1 COL4A4 ANXA3 SLC25A25 GALNT18 RAB7B CILP SPRY4 CHRM3 SNAP25 LRP4 EFR3B MAT1A TNFRSF21 ASPG SPATA18 SYT15 KCNK17 GPX3 CCDC74B AOX1 IL1B MAP2 IGLL1 ADARB2 HMMR FZD8 ALDH1A3 DIRAS1 CPNE5 SERPINE1 NPNT PSCA FOXF1 TBX21 OLFML2A RHOV IFI27 CPB2 LRRIQ1 POU2AF1 RS1 GRM8 HCN4 ODAD4 DLEC1 CRLF1 KRT15 LTK TUFT1 LRRC17 CCN1 SIX1 TMSB15A GRHL1 SIK1 RIBC1 TPBG NGEF CXCL5 RIMS4 AQP5 COL10A1 MS4A15 KLF9 RARRES1 SRPX2 PRSS8 FUT2 LRRC36 GREM2 FIBIN CTHRC1 HPGD TMEM88 ATP1A2 SLC39A8 DUSP6 SLIT2 KCNK7 CP CAPN13 ELAPOR1 BMAL2 THY1 COL16A1 CFAP100 CCDC13 ESAM EPB41L5 LDLRAD1 PRRX1 FBN2 COMP TNNT2 PAPPA PHACTR1 PRPH TMEM45A IL13RA2 MUCL1 BDKRB2 CRYM CPAMD8 ODAD3 LAMP5 PHLDA2 RGMA CDH19 TMEM100 EGR2 NFKBIA PNMA8A CIMAP3 ACVRL1 CLU CDO1 OAF LRRC73 OASL FA2H IRF1 BTNL9 COL5A2 FKBP10 DNM3 PLK3 SHISA3 FKBP11 LAX1 N4BP1 FBXO2 COL9A3 DIPK1B CFI PLPP5 CD83 PHYHIP PRF1 PPIC FAM20C PFKFB3 COL14A1 S1PR3 TRIM36 EFNB3 OSBPL3 FMO2 APCDD1 CAV1 B9D1 UHRF1 GLI1 PDK1 F5 SMO TEKT2 PKNOX2 DUSP1 MMP10 DIO2 UNC13B GSDME SNX22 WWC2 EFHB FCGBP CADM1 HHIP PTGS2 VWA3B RGS9 MMP3 RSAD2 CDH5 EPHA3 CCN2 SMR3A LIMS2 SHANK3 PNOC SLC4A11 CASKIN2 CD244 NEBL ZBED2 HECW2 LYPD1 EFCC1 NICOL1 OTUD1 PTGFRN FOSB SAA1 EMP2 DISP1 MUC16 CX3CL1 CD19 GDF10 HEYL BDKRB1 GJB2 EDA2R JUN ERG HJURP PTPRZ1 INHBA HMGCS1 TSPAN18 CYP3A7 ATOH8 SIX4 NALF2 GPER1 TOP2A CRTAC1 E2F7 RAB11FIP1 ACE KRT13 CCBE1 CFAP70 NEK10 SPATA4 SOSTDC1 SPRING1 MTTP RND1 RADIL HS6ST2 LRRN3 SCEL CABYR BTNL8 HOPX THBD TMEM190 TSPAN19 C22orf23 GATA6 CXCL2 SFRP1 PCLAF ZNF215 CFAP95 TIMP3 CFAP53 FGD5 GOLM1 COL1A1 ARRB1 GRAMD2A PSAT1 SEC14L2 TDO2 LMCD1 CFH TUBB3 PLA2G7 CCDC170 PLTP SMAD7 CAPS IGF1 FANK1 RHOB ADAMTS16 GGTLC1 ITGA7 JCHAIN BOC TGFBI B3GNT3 ESR2 MUC4 DOCK6 CCDC80 MATN3 FHAD1 AGBL2 PLEKHN1 REEP2 HRCT1 C1orf115 AGRP JUND CCDC81 SLC2A14 CXCL12 HYAL1 VCAN DYDC2 LY6D CD38 GIMAP6 GYPE NPHS2 SSR4 EFHC2 SOX17 ADRA2A S100B ECHDC3 GRK5 ADAMTS8 TTC39C GALNT15 CLIC6 LAMP3 SPDEF PRELP DOK6 IGDCC4 MGAT3 SPAG8 SLC2A3 DCLK1 CDCA7 MYOZ1 KLF6 BEX5 S100A2 DLG2 ADAM12 SPP1 ZNF385D ST6GALNAC5 STARD13 MEIG1 BACE2 CGNL1 NRGN FUT1 DPP6 FERMT1 CLEC11A PKIB SH2D1B LDLR TIMP1 ITM2C VEGFD WNT7B INMT FAM89A KLHL13 PLLP RASIP1 MND1 CETP TENT5C ARHGEF10 F11 UPK3B KANK3 PIERCE1 KRT23 PTPRT AMPD1 SERTAD1 HMGB3 MPP3 DNAH10 ABCA3 MAP1LC3C TEK TMEM139 GPT2 SSUH2 SDR16C5 MOXD1 WFS1 CENPM CFHR3 GBP4 FXYD6 ENHO BHLHE22 SPOCK3 FHL2 EDNRB INHBB PECAM1 IL7R ANOS1 LMO7 FADS3 GPR4 MEDAG NMNAT2 DNAJC12 CHI3L1 VSTM2L SERPINA5 AJAP1 MDGA1 SEMA5B CFAP206 DNAI3 TSGA10 NPR3 SCRG1 ADAM23 NPTX2 PLA2G1B CTNND2 SFTPA1 CILP2 FNDC4 SULF2 HYDIN SLCO4C1 SASH1 LEFTY2 STXBP6 CAV3 ALDH3A1 RGS16 STARD9 OBSCN SOX2 GATA3 CTNNBIP1 BNC2 KLK12 TBX3 CTSK CERCAM IGSF9 ADRB2 LNX2 CD1A HPS5 HPSE2 ZNF385B FUT3 HSPB8 TOGARAM2 CFAP251 HOMER1 SFTA2 GGTLC2 SEC14L4 SNED1 LDLRAD4 TMPRSS4 ZNF541 PPP4R4 STARD8 ZNF365 UNC13D MMP1 GSTA2 TNC TMEM178A CCL21 FHOD3 DUOX1 TUBB2B CLIC3 C4BPB TSNAXIP1 SLC52A1 PRSS2 PCSK1 SCGB1A1 FLNC MNS1 CACNA1G LGI2 CEP55 CA2 DLK2 NGFR RAPGEF5 ITLN2 SERPINE2 SERPINB4 GPIHBP1 RAMP1 P3H3 CCK DNAAF8 PRMT8 SAMD11 IL6 NR4A2 COL17A1 TSPAN11 DKK2 SLC2A5 ERICH5 CCNO CFAP65 TMEM158 CST6 TNN NEDD4L HYAL2 C1S SELENBP1 SFRP2 SERPINA3 CCDC146 PCSK9 FUT8 CCL13 MFAP2 PLA2G2A CD79B MEI1 RHPN1 TAMALIN SLC51A KIR2DS2 RNF182 MAOA PC COL3A1 APOH GSTA5 GDF15 RAMP3 P4HA3 PDIA4 LTF COL5A1 SYNPO2 SYT12 SNTG2 SPATA25 ASB9 WNK2 OSGIN1 RUNDC3B ROR2 RALA DNAH3 CFAP184 ACOT11 CFB KRT17 GNAO1 GIMAP5 PCYOX1 ARHGEF4 CDH3 CACNA2D3 C1orf198 ADAMTSL3 SCGB3A2 PCDH7 POSTN MT1M NSG1 EPHA10 VEGFC C8B PAPSS2 ADAMTS14 COLGALT2 S100A3 SH3GL2 CXCL14 ADIRF RIBC2 SPEF1 AGER TNS4 TRPV4 EGFL7 TGFB3 FCRL1 DLGAP5 CD300LG UBXN10 PLPP2 OXTR DACH1 TIE1 ALDH18A1 ISM1 VTCN1 EPN3 STEAP2 TMEM26 PALD1 SPAG4 JUNB EAF2 CLEC4M CFAP74 CFAP45 IRAG1 APOL3 UBE2C VIPR1 FCN3 PALM2AKAP2 EYA2 TSC22D3 LXN FGF12 NRXN2 LDB2 DRC10 SH3BP5 PODNL1 LRRN4 LRRC32 CCDC17 ATP12A TEDC2 GBA3 CYP2J2 TDRD10 PITPNM2 FAT1 SOX7 LONRF3 BIRC5 PHACTR3 SUSD2 THBS4 TIMP4 FCRL2 P2RY6 SLC2A1 LGALS4 CLEC4G ARC PTCRA FBLN2 CHI3L2 BDNF F2RL3 LCN2 KATNAL2 ARAP3 OGDHL CYP1A2 CYP1B1 CHRM2 CFAP61 RSPH1 PRRX2 NEDD9 NOTCH4 BLK RIPPLY3 PNMT PACRG LRRN1 DOCK4 PROM1 NMUR1 TNFRSF18 SNAI2 FCRL5 BCL6B ANLN MSMB CHEK2 SLC1A1 CXCL3 PDLIM4 PARD6B PRR29 COL15A1 LGSN KANK4 LRRC46 ROPN1L TNRC18 COL1A2 LIMD1 UGT1A6 KRT16 CFAP300 FMO5 CDH13 DES C22orf15 SRD5A2 FOXJ1 C7 CD93 IGFBP4 USHBP1 ALS2CL P3H2 MS4A1 SAA2 TRIB1 PLA1A ACAN PRG4 GPM6B FRMD5 PGF FRY LRRC34 MMP7 HSPA12B SLFNL1 EGFLAM CITED4 KCTD1 CLEC14A CX3CR1 ANKFN1 SPINK1 HTR3C ODAD2 MSI2 GRIA1 CLDN5 DNAAF3 ERRFI1 ADRA1B SGCG CLEC3B ST6GALNAC1 DNAI4 PSPH SPOCD1 KCTD16 TENT5B EHD1 C11orf16 ZNF331 SLAMF7 MYRF HEY1 COXFA4L3 PCP4 KDELR3 GPSM1 SLC4A3 NDRG4 CACNA2D2 COL7A1 GRIN3B RALGDS PROM2 PTPN21 SGK1 MB MME TSPAN13 GAB2 SOCS3 CGN FLT4 MVB12B RRAS CIMIP1 FDCSP EDA STX11 SRPRB SEMA3G DNAI1 KDR MELK BMP7 VSIG2 MEX3A SLC19A2 PCDH12 SCAMP5 SLC14A1 CD36 ANKRD29 COL4A3 GPR162 WFDC2 STOX1 MEOX1 IGFALS ADGRL2 SOWAHA PEBP4 LGALS7 FLYWCH1 ROBO4 TSPAN12 DRC3 DEFA3 AGR2 IQCN HOATZ CACNG6 UBE2T RGCC AMOTL2 TMEM204 SPCS3 CSF3 ODAD1 PIGA DRC12 KCNMB4 CITED2 SEMA6A RGS22 STEAP1 KRT6A DENND3 KCNMA1 SULT1A2 IL18RAP CYP2F1 ODAM CCDC181 GP9 ESM1 CYP3A5 RTKN2 CKMT1A NOVA2 PRDX4 SLC22A4 NTNG1 IDO1 LIN7A COL6A3 RAD54L TRIM29 ITPRIP CD69 LAMC3 VEPH1 CFAP52 COL18A1 BAALC ABCC3 MAGED4B DNAJA4 ITGB4 PXDC1 TMEM130 SALL4 SDF2L1 HES2 DHRS2 CLDN1 DNAH5 MMP11 WNT10A BEX1 CCNB2 AK7 NMU TNNC1 SLC5A9 NINJ2 PTPRB SSTR2 LILRB5 SEMA3E ZMYND10 SPAG17 GINS2 CDKN3 DNAH7 GATA2 APLN SPA17 HBEGF SAA4 COL24A1 SH3PXD2B DYNLRB2 GFOD1 STARD5 JCAD F2RL2 SLN CPXM1 MAP1A CRABP2 PIP EFNB2 MXRA5 MESP1 BMPR2 TOX2 INPP5K SEMA5A SACK1D SDK2 BMP2 KLF2 WNT3A CLDN14 SFN S1PR1 TAL1 CSH1 RAPH1 MAFF CIMIP2B PTPRR HPCAL1 DUSP2 LIFR FMO1 SYNPO2L CYP24A1 GPM6A NHERF2 PRR7 VSIG1 SERPIND1 EPAS1 SPMIP6 TCAP PPP1R15A S100A12 NHS FRAS1 SULF1 BEST4 KIF19 DOK7 BFSP2 VGLL3 IGFBP2 MYH2 FBXO15 DNASE1L3 PLPPR4 PER1 SPOCK2 NTN1 DLC1 STK33 JSRP1 LDB3 LRRC23 FOS ASPHD1 SOCS2 TRIM2 NR4A1 THBS2 SERPINI2 STEAP3 GPR87 PRKCE CTSG TSHZ2 SCARA5 DAPK2 TFF3 CSF3R LMTK1 SLC44A4 TXNDC5 CLDN18 CAPSL PRUNE2 HPN ELN AQP3 B3GNT8 CCL18 ASIC1 CFAP276 SH2D3C BFSP1 CFAP161 CEMIP2 FZD5 TMEM59L RAMP2 SSTR1 ANKRD1 ARAP2 FAIM2 CPXM2 EDN1 CHRDL2 CD177 RSPO1 GAL C4B MGAT5B F3 CAMP NOS2 TSPAN1 GADD45B UCN2 DNAH2 IRF4 SFTPD EFCAB12 HSPA4L GSTA3 IGFBP5 CAVIN2 NME5 SH3GL3 CTSE XDH KCND3 CAV2 CD79A KIAA0408 SERPINF1 RPS4Y1 FGFBP2 EGR1 ADGRF1 UCHL1 SLC27A2 ERN2 TK1 ROR1 CHST9 PIF1 TNS3 RPS4Y2 CFAP96 CCL19 NKD1 CYP2A7 MAPK4 CD24 HSD17B6 ASB2 CD248 CDKN2C HLX CDH2 IL1RN KCNJ16 GPX8 BTG2 AFAP1L1 FAM107A ACTG2 SLCO2A1 MYCBPAP DOK5 DQX1 SPON1 SERPINB3 IRS2 FAXDC2

Column: DataSheet2.CSV--gene
Caption: Click here for additional data file
Genes (59): COL18A1 COL1A1 TMEM59L TNC FCRL5 DIPK1A FAM43B THBS2 DIO2 PTGFRN IGF1 PLEKHA4 CERCAM SERPINF1 TUBB3 FKBP11 COL14A1 TUBB2B CFI COL15A1 TPBG DCLK1 IGDCC4 OAF ADAMTS14 SULF2 VWCE IL13RA2 ZNF469 COMP CDH3 SFRP2 CPXM1 SRPRB THY1 CRABP2 PNOC ADAM23 CTHRC1 FHL2 TGFB3 STEAP1 COL17A1 CXCL14 TSHZ2 FBLN2 ZNF385D PSAT1 MAGED4B TDO2 DIRAS1 KCND3 DOK5 COL3A1 SCG5 PRDX4 STARD5 LGI2 P4HA3
